Paper: PMC11733817
Source: Rummagene, which extracts columns of genes from supplementary tables. Genes are given as human symbols even where the study used another organism, and not in the table's order.

Column: main.nxml-Table_3-Stroke
Genes (5): RHCE, RASL12, NKX2-1, LRRC15, FXYD5
